Paper: PMC12512802 (part 1 of 2)
Gene lists read by software from the paper's tables and supplementary files (Rummagene). Names were converted to human gene symbols, whatever the organism studied; row order is not kept.

Column: 12916_2025_4402_MOESM1_ESM.xlsx-S4-Unnamed_2
Genes (730): ADAM15, CASP3, EPHB4, HSPG2, CTSL, HNRNPK, SNED1, GGCT, CASQ2, PTPRS, EHBP1, DHODH, ANGPTL1, FGFBP2, PMCH, DNAJC6, PGLYRP4, NT5C, IFNW1, PAGR1, SNAP23, GZMH, OSMR, SLC12A2, MAN2B2, NPR1, LAMP1, PLA2G1B, CCDC80, POMC, ENTPD6, CPXM2, PRG3, STAB2, ICAM2, TPM3, CCL16, FABP3, BECN1, CTSH, ROR1, PDIA4, CRTAC1, CDH17, PRSS2, NGFR, IGSF9, GGH, IGFBP3, FAM3C, PPIB, S100P, CLUL1, DIABLO, RNF5, GAS6, PALM3, CHGA, ASAH1, GSTA1, HEPH, ANXA2, CGREF1, RNF149, SSC4D, ACSL1, RPL14, GGACT, EIF5, REG1A, PYY, PROC, EPHX2, ELN, HMOX1, SPESP1, TNF, C1QTNF1, EHD3, NRP1, ADAMTS13, TNFSF8, BCAT1, CHIT1, ENOX2, PACS2, C1GALT1C1, RARRES2, PPIF, INPP5D, BNIP2, CRX, SGSH, KHK, MEGF11, AHCY, IGSF21, IRAG2, CST6, DLL4, AXL, NTRK2, ZP3, PRSS27, CD2, LILRA5, ITGB1BP2, TSHB, SFTPD, DMP1, TRPV3, PRRT3, ENO3, TCN2, SLURP1, FRMD4B, MYDGF, SPON2, SDC1, SELE, HSPB1, CTSD, DPP4, AZU1, CTSB, LEPR, SLITRK6, TIE1, CELA2A, TIMP1, CD80, VWF, GET3, EXOSC10, AGXT, TMEM132A, REN, PCSK9, LTBP2, ADGRF5, NCAM1, FSHB, NID1, CEP112, FABP6, GBP6, DDA1, ATP1B2, SORT1, LONP1, TSPAN15, SHD, ITGBL1, LACTB2, CD93, BAG6, SERPINE1, CEP43, VCAM1, CMC1, CTSZ, TNFRSF10C, AOC3, SCARF1, MYL4, ACTA2, CR2, LILRB1, DPP7, ATP5F1D, TNN, FHIP2A, FSTL1, CSDE1, ENPP2, SLC51B, ENG, CNTN1, VSIR, PDZD2, NOP56, SBSN, HEBP1, NRCAM, LEP, NPL, HSD17B3, PDGFRA, FDX2, NUP50, PLIN3, CHL1, CDHR5, PROCR, IGFBP1, NAA10, CHEK2, MET, UHRF2, CNPY2, ADAMTSL4, FCRL1, FABP4, VIM, MEP1B, ADGRE5, CD46, CD163, SAT1, GNPDA1, ROBO4, GHRL, COL15A1, TRAF3IP2, BPIFB2, TFPI, BRD3, SEC31A, DDC, ACTN2, ECHDC3, HADH, MECR, FABP2, MYOM2, LRP11, CCL5, SPP1, RAB27B, ANXA4, TGFBI, FCN2, SCGB2A2, TMED10, PDE4D, MSMB, TCL1B, ANPEP, PRG2, APOBR, RAB11FIP3, ADAMTSL5, HYOU1, IL33R, CHI3L1, CD14, CDH5, SART1, NFE2, SOD1, VIPR1, SCN4B, BHMT2, COPB2, CYTL1, PTGDS, GUK1, KRT6C, COQ7, MARCO, PDCD6, USP47, CHRDL2, NPTX2, MSTN, NEB, AMY2A, CELA3A, PLTP, CRHR1, TGFBR3, PTGR1, PECR, KYAT1, HK2, ARL2BP, COL1A1, CORO1A, NAGK, PTN, DCN, CBS, LECT2, PPP1R2, MAN1A2, SIRPA, CHMP6, ACY1, GADD45GIP1, PLPBP, NUDT10, TOR1AIP1, CCL14, MPHOSPH8, DLK1, B3GNT7, B3GAT3, VIT, TIMP2, ICAM1, IGHMBP2, CXCL5, SIGLEC8, TPK1, LGALS3, BPIFB1, RNASE10, WASF1, AMY2B, ABCA2, ATP1B1, L3HYPDH, RBPMS2, QDPR, HSDL2, OXCT1, CEBPB, FDX1, CD209, ATP1B3, BDNF, CXCL8, EDIL3, MELTF, DUOX2, HPSE, UPB1, DKK3, KITLG, COMT, DCTPP1, IGF2BP3, ASS1, TYMP, SKIC2, CXCL16, PGD, ERVV-1, REXO2, ENTPD5, CCL15, GATD3, MNDA, DNAJB8, ART3, CSRP3, PNMA1, NPDC1, CBX2, MYH4, PTPRB, MMP15, NOTCH2, GP1BA, BRDT, ASRGL1, ADH4, ST6GAL1, SCRIB, CBLIF, BMP6, SCRG1, PDGFA, GOT1, SRPX, STK4, F7, RANBP1, EXTL1, SIGLEC7, NFX1, ANG, IL2RA, TINAGL1, SNU13, TMED4, SSC5D, ATP2B4, SIL1, NOTCH1, CNDP1, CD2AP, NADK, CDH2, KIF22, ANGPTL3, TSNAX, GMFG, MAMDC2, PRKAR1A, XG, CCN3, TIMM10, GP2, POSTN, TSPAN1, COMMD1, SEMA3F, ELOB, CTHRC1, SEL1L, THOP1, SELP, GPNMB, C2, PLAT, IGFBP6, TPR, FAS, SNX5, PKD1, COMP, ITIH3, PI3, CNST, PPM1F, DDT, CES1, ENPEP, TOMM20, AHNAK, PM20D1, EIF2S2, ADRA2A, CLEC1A, GRK5, FCGR3B, SERPINA12, TCTN3, HIP1, IL18BP, ESAM, PYDC1, RYR1, CACNA1H, LDLR, LIPF, SYTL4, DENND2B, SUSD1, MB, LPP, LBP, FBP1, ATP6V1G1, GH1, IGFBP2, MRPL24, AHNAK2, GRP, CLC, RNASE3, ABRAXAS2, TREH, PMM2, PTPRZ1, ISM2, GIP, BGLAP, FCAMR, NFKB1, TIMD4, MTR, MCAM, NECTIN2, SHISA5, CCL27, CRYZL1, ARL13B, THBD, TCOF1, OLR1, TEF, NPC2, TGM2, RBM19, MFAP3, FBLN2, CPQ, ITGB1, APOM, COX6B1, EGFR, TIA1, PKD2, NECAP2, C1orf116, FCGR2A, MMP7, PLA2G2A, CEACAM8, VSTM2L, PGLYRP1, IL19, TNNI3, TNC, CKB, IGDCC4, LPL, ITPA, COL2A1, ADAMTS16, TYRO3, GALNT5, UBQLN3, ACOX1, SCPEP1, FAM20A, SPINK8, RILPL2, PTPRC, NXPE4, LILRA3, THBS4, CYP24A1, ALCAM, NIT1, UBE2L6, REG3A, ACY3, ECI2, SOST, TWF2, RAB39B, CPA1, RCOR1, GASK1A, VSIG10L, CLEC4M, LRRC59, ZBTB17, ADAMTSL2, GCLM, UMOD, AIF1L, CTLA4, CA4, IGSF8, ACAN, MYL3, GLO1, AMDHD2, DOK2, PILRB, ITGB2, GLRX, HBZ, ATP6V1G2, CALY, FADD, PAM, KIF1C, ICAM5, LILRB2, CSF2, PSAP, LILRA6, ASPN, PDGFRB, COL18A1, CDA, LILRB5, EIF2AK3, EEF1D, HMGCL, TP53INP1, NPTXR, EIF4EBP1, ADA2, EDEM2, KLK3, GDF15, PAG1, LAMB1, MCFD2, BMAL1, MED21, LMOD1, MTPN, EDN1, THPO, QPCT, SERPINB5, RNASET2, NPPB, STK11, FAP, CD248, CST3, GAMT, YOD1, HS1BP3, VAMP5, THRAP3, TSLP, S100A11, ADGRG2, LRCH4, HMGCS1, NOS2, PRAP1, PDAP1, RAB10, GRAP2, CCL18, AKR1C4, CD55, CALCOCO2, GRHPR, GPR37, ITPR1, NOTCH3, BPIFA2, USP8, EFEMP1, GSTM4, RPS10, ACP5, ACE2, SERPINA11, MYH9, VASN, GDF2, PRKD2, IL6ST, SLC4A1, LCN2, AK1, NUDT15, IGFBPL1, REG1B, CPTP, APLP1, RIPK4, GYS1, CDH6, CEACAM6, TFF3, CRYBB1, BOC, COCH, NIT2, KRT17, PRCP, MYL1, CLTA, DMD, ECHS1, CTF1, HRC, HSBP1, PRTN3, TTN, GUSB, LCP1, GM2A, UGDH, KIT, CANT1, LILRA4, IL6, SERPINE2, CDH1, CPB1, CD69, PEAR1, CA5A, MFAP5, IDO1, MYBPC1, CA13, LGALS1, RECK, TNFSF13B, PON2, CA1, MMUT, SPARCL1, GP1BB, MYBPC2, CLEC5A, ENPP6, CA3, F9, CILP, CEP170, CNP, MUC2, ANK2, TALDO1, CSPG4, EPPK1, SDC4, MAP1LC3B2, ARB2A, PCDH17, PLXNB3, RETN, FUCA1, HYAL1, COL4A1, DPT, SEMA7A, SNX9, COL6A3, MANSC4, CD59, COL3A1, CCER2, PLXNB2, ICAM3, LAMA1, AAMDC, PCOLCE, IGFBP7, ACADSB, OPLAH, MEGF9, PTPRF, M6PR, TFRC, BLMH, ENTR1, NFYA, ZCCHC8, DTYMK, RAB33A, CSTB, IL6R, FETUB

Column: 12916_2025_4402_MOESM1_ESM.xlsx-S4-Unnamed_7
Genes (732): TLR3, DAPK2, PKLR, CTSC, ANGPT1, VASH1, ANXA11, LMOD1, CR1, CSF1R, CCL28, FGF6, PRKG1, CFP, LRG1, LYVE1, TNFRSF14, GOPC, PSTPIP2, GAPDH, IL1B, HPCAL1, C1orf56, ACRV1, KRT19, CACYBP, CLU, CD200R1, SOD3, TF, APCS, HDAC8, RABEP1, IL17A, GCHFR, SPINT2, DDX4, LY6D, LCAT, FGFR4, GNPDA2, TIPE2, TSPYL1, IL31, CD83, ERP29, CCL3, IL22RA1, EGF, BTN2A1, CTBS, KDM3A, EIF4E, NELL2, CD22, PTPN6, PEPD, IKBKG, HLA-E, PGA4, TNFRSF4, SCG3, IL5, REPS1, SCRN1, SPRED2, NBN, ADGRD1, SPINK4, PRSS8, RELB, AFM, FOXJ3, TNFRSF17, ASGR2, MVK, NFASC, ITM2A, CD79B, OLFM4, MDH1, ITIH1, AGER, IL21R, GC, CEBPA, CLIP2, CSF2RB, SCGB1A1, OSCAR, IL12RB2, IL2RB, BID, GZMB, IDO1, XIAP, PPM1B, PTX3, CFHR4, NAGPA, CDON, CD70, SIGLEC1, TPT1, IDS, SUMF1, DENR, PSPN, LILRB4, RNF168, TFF2, NT5C3A, PTGES2, ALPI, PZP, TNFSF13, SH2D1A, TGOLN2, CCL25, CNTNAP2, IFNGR1, STX5, JAM3, ALDH3A1, TNFSF9, SEMA3G, QSOX1, CD84, NCF2, AHSG, CXCL8, TGFB1, IL15, PSMG3, BCL2L11, PON1, ITGA2, RAB6A, LGMN, APOA2, CD200, SERPINF1, AMBN, ST8SIA1, SCGB3A1, FOLH1, CLSTN2, CD6, SELPLG, PRKCQ, FXYD5, APOB, AKR7L, CD58, ROBO1, IL18R1, AMOT, LPA, CST7, CRELD2, EDNRB, CD244, UROD, PNLIP, AGT, GBP2, RNASE6, PROK1, IL6, SPART, EVI5, PON3, FGL1, NEXN, POF1B, GHR, PCDH1, BMPER, KLRD1, LGALS4, ADAMTS1, FIS1, DAND5, IL15RA, OSM, ADAM12, TRAF2, SIGLEC10, ITGB6, GLA, UBE2Z, GP5, SDK2, ZBP1, DPP10, NFATC3, VASP, JCHAIN, CPB2, IFNG, CXCL12, AMN, SMPDL3A, F2R, NUMB, HRG, APOA4, PTPN9, TNFAIP8, CKAP4, ORM1, CLEC12A, APOC1, TNFSF10, ENAH, IL10RA, SERPINA3, MOCS2, ESM1, CLEC4C, CFI, DAAM1, CASP9, PLCB1, MBL2, IL12RB1, LTA, CCL11, PDGFB, IL1A, ACP1, SMPD3, PCBD1, NRGN, TGFA, POLR2A, PRR4, PLG, DIPK2B, HMCN2, NPPC, C3, TNFSF12, IL31RA, MFAP4, EPHA4, F12, PPBP, ADGRE2, CCL13, APPL2, CTSO, TP53BP1, SERPINA6, IL16, MPIG6B, LY75, DGKA, SCGB3A2, ACYP1, ERBB3, NCK2, CD40, IL36G, SELENOP, RBPMS, CRKL, ACTN4, AGRP, DCTD, SEMA6C, AGRN, SLC39A5, GIMAP7, CLEC3B, SERPINA4, PI16, CST1, PIK3AP1, TBC1D5, FST, CD36, PREB, FGF5, METAP1D, SSBP1, CRIM1, CXADR, GIPR, NFAT5, HEG1, HGF, DNAJB6, TNFRSF11B, CSF3R, PRDX2, LIFR, ITGAL, F2, GAD2, FCN1, IL7, AXIN1, TPD52L2, CPA4, INHBB, NUDC, CXCL9, NHLRC3, STAT2, ADAMTS4, BNIP3L, PGF, FGF2, CXCL17, IL17C, CASP2, PTH1R, MGMT, CCL23, CLEC4D, NRTN, CLEC4A, C9, NCR1, MAPK9, HEXIM1, PGLYRP2, BAG4, CD226, RICTOR, CCL26, SPRY2, CRISP3, TRIM21, GAL, PRKAB1, WFIKKN2, REG4, COL5A1, BTN3A2, KLRF1, YWHAQ, TRAF3, PHYKPL, APOE, CD7, BACH1, SFRP4, ARNT, LTBR, CRLF1, GPI, DBNL, TERF1, LSP1, SKAP2, TNFRSF13B, VNN1, CXCL3, APOF, SRPK2, SIT1, F13B, IL13, NXPH3, PDZK1, APOA1, C6orf58, CD4, ADA, FKBP1B, CTRC, MST1, PENK, LATS1, TREM2, ERMAP, IL11, ATRN, DBH, DDI2, SYAP1, FCRL6, ENPP7, COLEC12, CCL22, SERPINB8, NHERF1, VEGFA, C1QA, FUOM, EPO, PAPPA, DFFA, DNER, NECTIN1, NFATC1, TCN1, RTKN2, CXCL14, C1RL, IRAK1, IL12B, MYO9B, LGALS9, ACHE, CFB, DNPH1, ITIH4, IL1RN, MERTK, IL32, PLAUR, FGF16, MANF, VAMP8, IL17RB, MMP10, TPP1, LHPP, KYNU, MCEMP1, NME1, SUSD5, MEGF10, TPSAB1, RAP1A, CCL21, MRC1, CHRDL1, BLNK, ATP5IF1, SHMT1, TTR, CSH1, MZB1, LZTFL1, THSD1, IL10, CCNE1, GALNT3, FABP9, DAG1, CD48, EDAR, TBCA, GLOD4, HLA-DRA, NME3, SERPINA1, ADIPOQ, TYRP1, BANK1, A1BG, CRHBP, TGFBR1, SELL, FGF12, HCLS1, SPON1, PINLYP, TSC1, MTDH, GSN, TOP2B, AKAP12, MATN2, PF4, SAA4, FCRL2, UNC5D, SERPIND1, BCHE, ARHGEF12, BABAM1, EGLN1, C1R, MKI67, COL9A1, C1S, S100A13, CRELD1, TNF, IFNLR1, PTPRM, FLT3LG, CTSE, ADH1B, SERPINC1, IL2, TNFRSF13C, PER3, F11, PROS1, CCL24, SERPING1, IL20, IL36A, NDUFA5, IL1R2, HSPA1A, APOL1, CD300A, PDIA3, LAP3, GIT1, AFAP1, ST13, HS6ST2, PGR, GZMA, LY9, EPCAM, IL4, LGALS3BP, SERPINA5, CCL17, MILR1, SERPINI1, RLN2, SLAMF7, TP53I3, SCRIB, RNASE4, IL33, YTHDF3, GSR, NTF3, UBXN1, ITGA6, LAMP3, CFH, DDX39A, SLAMF1, CXCL6, FCAR, ECM1, CDSN, MAP2K6, RNF31, SAMD9L, RPA2, FCRL3, VEGFD, EPHA1, PRELP, MARS1, CA8, C5, PLA2G4A, WAS, ACE, ICAM4, PARP1, DBN1, RALB, SMOC2, IL10RB, SIRPB1, IL20RA, EIF4G1, FGF19, IRAK4, IL17D, PSIP1, IL5RA, DGKZ, NAGA, PTRHD1, SHH, FABP1, C1QTNF5, VEGFB, CXCL10, PTP4A3, CD3G, TLR1, STX7, LAMA4, CLEC4G, SULT2A1, GLI2, PIKFYVE, ESR1, FGF20, TNFRSF11A, CD160, CXCL1, ENPP5, DECR1, IGFL4, IL3RA, IL24, C7, TPSG1, ITGA11, CFHR5, GLRX5, PPL, IL36R, LTO1, TREML1, LAIR1, ARHGAP45, ZNF174, CD72, PAXX, CD276, ANKMY2, TANK, NUB1, PNPT1, SIRT1, ISM1, NCLN, CFD, FASLG, RIDA, SNX15, FGF3, VTI1A, PRSS22, ARTN, KLKB1, RGS8, PADI2, CEMIP2, SHBG, BCL2L15, INSR, MGLL, CEP164, CSNK1D, IL20RB, F10, CSF3, OMD, HGFAC, APOD, C1QL2, SERPINF2, RNASE1, GMPR, ABO, EIF5A, JUN, TXN, ADAM23, WASL, B2M, B4GALT1, MLN, ANGPTL4, CCN2, PRR5, IL18, MRPS16, MYOM3, STX8, LRRN1, CCL7, FSTL3, BMP10, DTD1, CCL20, ADD1, WNT9A, FGA, SERPINA7, CSF1, FOXO1, EP300, HIF1A, PPP1R9B, ANXA1, BSG, LRIG3, TRIM5, NEDD4L, PRDX5, SCGN, PLXNA4, MXRA8, PDE5A, SLITRK1, TIMP3, HSD11B1, TNFSF11, KLRB1, C8B, CCL4, GMPR2, CD40LG, CPOX, NPHS1, C1QTNF9, LAT, SPINK2, FN1, DAPP1, PSMG4, MEPE, ANGPTL2, IL17F, NEDD9, CAT, PALLD, ICA1, DNAJB2, YY1, CELSR2, TLR4, CEACAM21, PRDX3, DNAJA2, AOC1, BCR, CLEC7A, KLK7, RAB37, CD5L, PNLIPRP2, CFHR2, MMP1, RABGAP1L, PDLIM7, BTD, CHAD, NPHS2, SNCA, IL4R

Column: 12916_2025_4402_MOESM1_ESM.xlsx-S6-Unnamed_6; 12916_2025_4402_MOESM1_ESM.xlsx-S7-Unnamed_6; 12916_2025_4402_MOESM1_ESM.xlsx-S8-Unnamed_6; 12916_2025_4402_MOESM1_ESM.xlsx-S9-Unnamed_6
Genes (1386): HIP1, CD248, BCAT1, SART1, OXCT1, SELE, TCOF1, IL12B, HADH, USP8, GBP2, A1BG, RNASE10, PRG2, CLEC12A, SSC5D, TERF1, MYDGF, HEPH, EIF4G1, PTRHD1, PDIA4, C6orf58, DAG1, GH1, VASP, LIFR, TMED10, IL10RA, ENG, SIRPA, PAG1, CRISP3, CLEC4G, IL12RB1, DDX39A, PGA4, BPIFB2, YTHDF3, CLIP2, MAN1A2, CSF2, LGALS3, PRCP, TFF2, EGFR, ACE2, WNT9A, TIPE2, MMP1, C1GALT1C1, UBE2L6, CDH5, APOBR, B2M, COMT, ARHGEF12, ICAM2, CCL21, KYNU, UGDH, HS1BP3, ESM1, RPA2, CD36, IGFBP2, MCFD2, PDGFRA, GAMT, FGF5, PRDX2, AXIN1, CSNK1D, TIA1, ST8SIA1, BNIP2, SIGLEC10, NUDT15, MB, IL4R, C9, MILR1, BACH1, THSD1, KRT17, HEG1, NOS2, ITIH1, ACTN2, TNFSF9, C1RL, GPNMB, FN1, SCARF1, PLA2G1B, IGHMBP2, VAMP8, ITM2A, LCP1, PTPRZ1, SEMA3G, RANBP1, ENPEP, CDSN, CD6, MFAP5, CXCL14, VIT, NPL, KYAT1, CCL24, SLURP1, FLT3LG, IL17C, NUDC, AGT, IL1RN, EXOSC10, CRELD2, PENK, CILP, BAG6, SHMT1, GUSB, TNFSF11, BPIFB1, MMP10, MFAP3, RALB, CD226, GHR, CHAD, ANXA11, CHL1, DTYMK, YOD1, PLAUR, AGER, IL18, PRSS22, CPB2, CFHR2, AFAP1, RPS10, PRKG1, IL7, PKLR, COL6A3, CHIT1, APLP1, CKAP4, VWF, SNAP23, MYOM3, AIF1L, OLR1, THRAP3, SFTPD, HS6ST2, AMOT, M6PR, SKIC2, PILRB, APOL1, F12, HSPB1, CLC, OSM, MZB1, RAB11FIP3, CEP170, KRT19, APPL2, MTR, COLEC12, CTSH, PDE4D, CCL16, F11, PTX3, QSOX1, SIT1, SOD3, EEF1D, ZBP1, NBN, CMC1, IL17F, CSF3, NEDD4L, GGCT, SERPINC1, TTR, IL3RA, PPP1R9B, TGFA, MAN2B2, LACTB2, EDAR, ANXA2, NGFR, OSCAR, DCN, VCAM1, TPP1, FIS1, LY9, FSTL3, RAB10, PROC, DENND2B, MYBPC2, NHLRC3, PLTP, IL20RA, ISM2, CA5A, CNTNAP2, PAM, ECM1, FSTL1, HCLS1, LILRA4, AAMDC, LONP1, C7, EPPK1, DOK2, GET3, TRPV3, MYOM2, DHODH, DAPP1, TCN2, NTF3, VEGFD, PROK1, CXCL16, NME3, NFAT5, CD40, TREML1, TLR4, PDE5A, GATD3, FABP1, ITGB2, SORT1, CHI3L1, AHNAK2, SIRPB1, EIF2AK3, SSC4D, HGFAC, TIE1, CCL3, F2R, F7, GIP, FDX1, FCN1, COL3A1, LY75, IL11, STAB2, CDH6, LILRB4, SPINT2, LHPP, RPL14, ALCAM, PM20D1, MPIG6B, NOTCH3, TANK, SFRP4, CD83, IL31RA, F13B, SLITRK6, BANK1, PRKAB1, LAMP1, CSF2RB, CEBPB, COL5A1, PPL, SERPINE2, SERPIND1, LAMP3, MPHOSPH8, SLITRK1, MAP2K6, YWHAQ, C1QA, BECN1, HMGCL, SERPINI1, GMPR, EDN1, DGKZ, CLU, LEPR, INPP5D, C1R, GDF2, UMOD, HPCAL1, C3, CFI, CYP24A1, CEACAM8, BPIFA2, AKR7L, PON3, ASGR2, NCAM1, FGFBP2, TPSAB1, TNFRSF4, TGFB1, NOTCH1, PYY, FETUB, FASLG, EDIL3, CR1, IL20, CD84, PSPN, CCL28, CBS, PPM1F, ICAM1, REN, SIGLEC1, COL1A1, CRX, COMMD1, SRPK2, DLL4, BLMH, ANGPTL3, PLXNB3, GALNT3, RNASE6, TSNAX, F10, MSTN, HEXIM1, IL10, CRIM1, RCOR1, DDX4, POMC, DPP4, MEGF9, CPOX, GALNT5, ANGPT1, GNPDA2, BABAM1, FABP4, BAG4, PAXX, VSIG10L, MMP7, GMPR2, CD5L, RNASET2, RNASE1, GNPDA1, PDAP1, TFF3, PTGES2, SCRN1, AGRN, OLFM4, CD79B, RNASE3, PSIP1, TRAF3, VASN, TPD52L2, ICA1, TNF, CLUL1, ARNT, IL6, CES1, POF1B, LTBP2, ANXA4, CNP, SERPINA1, OMD, ADAMTSL2, FRMD4B, STX5, NUP50, IL15RA, IGDCC4, IL15, AGXT, TMEM132A, ERP29, MST1, LSP1, IL22RA1, APOE, ATP6V1G1, IL5, RABGAP1L, TRIM5, ENTPD6, PTPRS, ELOB, RAB39B, BTD, EPHB4, TRAF3IP2, CCL13, FCAMR, MVK, TLR3, STX7, FADD, IGSF9, DGKA, TGFBI, KITLG, SCN4B, COCH, ITGB1, AMY2B, RNF31, XG, NFASC, SNX5, TYRO3, GHRL, AMN, PIK3AP1, SAT1, AZU1, PREB, CANT1, FOXJ3, TFRC, AOC3, TRIM21, CCL7, CCL26, DUOX2, RELB, ATP5F1D, ADAM12, SEMA6C, TNFRSF11A, CLEC7A, VEGFB, TNFRSF13C, ZBTB17, PGLYRP4, LAMB1, QDPR, TPK1, SH2D1A, ATP5IF1, CTBS, SCG3, CD55, PLAT, CFB, FXYD5, IL5RA, TGFBR1, RARRES2, EPHA4, JAM3, ICAM5, KIF1C, HIF1A, IL2, CDH2, RAB33A, ENTR1, GYS1, VNN1, HRC, SERPINF2, IL1R2, TPM3, CLTA, EGLN1, RNF149, ATRN, CXCL12, THBS4, ENPP2, NAGPA, GRK5, LRRC59, PNMA1, CST3, CD4, GGACT, PGLYRP2, PRTN3, CACNA1H, ACY3, PON1, NFE2, IDS, ASPN, PACS2, RAB6A, BRD3, USP47, NPTXR, IGFL4, SNCA, TLR1, PCDH1, SBSN, NCK2, IFNLR1, PRG3, PDGFRB, CD80, ITPA, SCRG1, EDNRB, PTPRM, CBX2, C1QTNF5, ART3, TTN, GP2, CCN3, PTP4A3, TNFRSF14, SAMD9L, CD3G, CTSD, ADRA2A, RTKN2, SPON1, NEDD9, NRTN, DKK3, INSR, ADAM23, AMY2A, COL9A1, BCR, VIM, ACAN, IL18BP, RBM19, COL2A1, CD58, GRP, SNED1, LILRB2, IGFBPL1, SMOC2, PLIN3, MYH9, PEAR1, NPHS1, CRYZL1, CSPG4, CD160, NCR1, TPR, MNDA, DBNL, CTF1, LAP3, LILRA3, MYL4, PMCH, CLEC1A, LGALS9, MANSC4, DNAJB2, DNER, GAL, PNLIPRP2, AHNAK, DENR, CSF1R, CD163, ENOX2, GSTA1, RBPMS2, REG3A, BMPER, EHD3, TGFBR3, TXN, SERPINA5, AOC1, PINLYP, CD7, HMCN2, GPI, HBZ, SELP, CST1, SAA4, JUN, LRG1, MOCS2, ZCCHC8, CHRDL2, SIL1, CYTL1, REXO2, THOP1, SYAP1, ADA, CLEC4M, ITIH3, CRHR1, DPP7, KLKB1, SERPINA12, GRAP2, NPDC1, NEXN, CD70, HSD17B3, PMM2, MYBPC1, DPP10, C2, CELA2A, TNFSF13, FCAR, SMPDL3A, PTPRF, ERBB3, TNN, TREM2, DTD1, HSDL2, SERPINB8, IGF2BP3, IL18R1, CSTB, PDZD2, PI3, CACYBP, NIT2, ATP6V1G2, EIF5A, FGF6, CEP164, DAND5, EIF4EBP1, PDIA3, ERVV-1, PTPRB, HLA-DRA, PTPN6, GSR, ABRAXAS2, POSTN, SOD1, PNLIP, APOM, NOP56, IFNG, CBLIF, SERPINA11, NELL2, ENPP5, FCRL1, DCTD, FUCA1, GSTM4, CCL20, ACTA2, CTHRC1, SERPING1, MECR, TIMP3, TSLP, EGF, SCGN, LECT2, DDI2, CLSTN2, PGD, CRKL, C8B, SERPINA4, IGFBP3, FABP9, MMP15, FCGR3B, APCS, TNFSF8, LILRB5, CCL27, PCSK9, CA1, KHK, RIDA, CA3, F2, DLK1, HNRNPK, ACOX1, CD59, DECR1, RNASE4, MET, CTSE, HMGCS1, VAMP5, MEP1B, CFHR4, ST13, TCL1B, BLNK, LMOD1, AKR1C4, NAA10, ANG, MEGF11, MFAP4, SERPINA6, GP5, GP1BA, CXCL3, MEGF10, VSIR, SLAMF1, IL17RB, LILRA6, REPS1, MXRA8, CCL4, CFD, KLRD1, HGF, IL2RA, RNF5, CST6, ACE, TOP2B, ADGRG2, PLA2G4A, PPBP, SHD, RAB27B, CA4, IL32, CPXM2, PPM1B, BCHE, HPSE, KLRF1, EPCAM, SULT2A1, FAP, ANXA1, FCRL6, PLG, FST, APOD, COL4A1, GRHPR, TNFSF12, ADAMTS4, IKBKG, CASQ2, CA13, KLRB1, LILRA5, UROD, CKB, CCL22, FGF2, ROBO1, NRCAM, CD200, SDC4, ISM1, ABO, CXADR, MTDH, CEACAM21, PTPRC, TNFAIP8, AK1, S100A11, ITGA6, VTI1A, SPP1, CD200R1, CDHR5, NFX1, GOPC, ITGAL, NFATC1, PRR5, MAMDC2, NOTCH2, PCOLCE, TNFRSF10C, APOF, SPON2, LAIR1, SPINK8, CRELD1, GSN, ADD1, SIRT1, MBL2, HRG, ANK2, EPO, CDH17, CXCL17, PGR, HSPG2, CR2, MYO9B, XIAP, PDLIM7, PRKCQ, IL17A, TIMP2, CGREF1, VSTM2L, TP53I3, PRAP1, DFFA, SMPD3, BHMT2, ATP1B3, SERPINA3, S100A13, TFPI, BTN3A2, PROS1, NID1, KIT, TALDO1, SGSH, ADGRE2, PTN, HYOU1, ECHDC3, PARP1, PSAP, FCRL3, OSMR, ALPI, ADAMTS1, TNFRSF17, CEP112, EIF4E, C1QL2, CORO1A, ICAM4, GZMH, VASH1, IGSF8, FAS, CCN2, ELN, SCGB1A1, IL6ST, NEB, PTPN9, PSMG3, LAMA4, C1orf116, INHBB, TNFSF10, BDNF, CXCL5, LATS1, CPA4, GIT1, IL33R, HSBP1, SERPINE1, DBH, TGM2, PZP, GPR37, ANGPTL1, IL4, PPIF, IL17D, SELENOP, SCGB3A1, FKBP1B, HMOX1, PRR4, GLO1, PADI2, CRHBP, NPHS2, CXCL10, FABP6, ADGRE5, EXTL1, FOXO1, CCL25, BRDT, QPCT, MARS1, SEC31A, SCGB3A2, ZP3, SPINK2, ERMAP, PGF, ANGPTL4, PIKFYVE, TINAGL1, COX6B1, ITIH4, DBN1, LPA, UBQLN3, SEL1L, AXL, RETN, TSPYL1, LPL, TP53BP1, CPQ, NECTIN1, FGF19, NXPE4, FGF16, B3GNT7, UNC5D, UBXN1, LAMA1, ENO3, ACYP1, CHGA, IGSF21, TF, CCNE1, CCL17, METAP1D, CNST, KLK7, IL21R, LBP, PRRT3, MYH4, CEP43, ACADSB, ALDH3A1, MGMT, CCL14, FBP1, CASP3, ASAH1, CFP, ADAMTSL5, SYTL4, CEBPA, CCDC80, BCL2L15, PI16, GASK1A, RAB37, SKAP2, DDC, MYL3, LZTFL1, CNDP1, FCGR2A, PLXNB2, CSDE1, PTGDS, LEP, PRSS27, CHMP6, DPT, IL13, SCPEP1, ANGPTL2, ANKMY2, FAM3C, AGRP, CD72, MATN2, LRP11, IL36R, CXCL8, GM2A, PHYKPL, TPT1, ECI2, STX8, STK4, MCAM, ICAM3, SPARCL1, ROBO4, CXCL1, IL33, CPB1, SLC4A1, CNTN1, ADA2, ADAMTS13, NPTX2, APOA2, NRP1, LAT, CD2AP, RLN2, LY6D, CTSO, TBC1D5, FUOM, ACHE, CSRP3, GMFG, PRDX3, NPC2, GIMAP7, NECTIN2, YY1, TSHB, CPA1, IRAK1, NHERF1, ADAMTS16, CFHR5, ARB2A, IGFBP6, NPPB, CD69, CASP2, GADD45GIP1, C5, MSMB, SIGLEC7, NPPC, CPTP, C1QTNF1, DMP1, IGFBP1, ADH4, NFATC3, TNC, LPP, SCRIB, CDON, LGALS4, MUC2, RABEP1, APOA4, JCHAIN, ASS1, DAPK2, MLN, ENTPD5, NXPH3, GLOD4, SUSD5, FSHB, MAP1LC3B2, GLRX5, LCN2, ASRGL1, NAGA, PALM3, TNFRSF13B, COL15A1, IL10RB, NUMB, LDLR, DNAJC6, TREH, ITGA11, HYAL1, GZMA, PKD1, C1orf56, GAPDH, FOLH1, CXCL9, DMD, UBE2Z, PEPD, SHISA5, TNFSF13B, AHSG, TEF, HSPA1A, CD300A, MERTK, MRC1, C1S, PRKD2, COQ7, CELSR2, ORM1, EHBP1, NCF2, PKD2, COL18A1, NTRK2, PTGR1, SLC12A2, SERPINB5, CALCOCO2, EVI5, SCGB2A2, KLK3, CD244, RBPMS, IL12RB2, REG4, CSF3R, CST7, IL1B, SERPINA7, C1QTNF9, BTN2A1, IL2RB, MELTF, NUDT10, CTSB, CLEC5A, CEMIP2, NECAP2, WFIKKN2, ENPP7, ACP1, TSPAN1, PDCD6, ITGBL1, ANPEP, IRAG2, CD48, MKI67, NT5C, DIABLO, CTRC, GCHFR, CTSL, PDGFA, GC, IL31, SOST, SPESP1, LYVE1, PAGR1, CCL5, PLXNA4, ARHGAP45, PRELP, FDX2, CCER2, KIF22, LTO1, MRPL24, CHRDL1, PDGFB, STAT2, ROR1, TOR1AIP1, DDA1, IRAK4, NUB1, LGALS1, PSTPIP2, RECK, HLA-E, BOC, SEMA3F, CLEC4A, PPP1R2, CD209, COMP, STK11, CD14, IL6R, LGMN, SELPLG, CTSC, CD22, NFKB1, ATP1B1, PPIB, OPLAH, TIMM10, IGFBP7, DNAJB8, IFNW1, SHBG, PF4, CEACAM6, LCAT, FHIP2A, TSPAN15, ESAM, TYMP, PAPPA, ACRV1, BSG, MDH1, DDT, DAAM1, ADGRD1, ENPP6, CDA, CLEC4C, CD46, DNAJA2, SDC1, EPHA1, EFEMP1, IL36G, ADAMTSL4, IL19, LILRB1, HSD11B1, ADAM15, GP1BB, AMBN, LRCH4, SIGLEC8, S100P, SNU13, RAP1A, FGF12, ITPR1, CD93, F9, TGOLN2, B4GALT1, APOB, PLPBP, EIF5, GBP6, PRKAR1A, DIPK2B, GLRX, THPO, IDO1, NAGK, CAT, UPB1, GDF15, AFM, CNPY2, FAM20A, ATP2B4, CCL18, BGLAP, PNPT1, REG1A, CCL11, SPINK4, ITGA2, CXCL6, LGALS3BP, L3HYPDH, FCN2, ENAH, LRRN1, CCL23, IL16, BNIP3L, FABP2, FBLN2, PON2, PALLD, CRLF1, TOMM20, PDZK1, CRYBB1, ARL2BP, CSF1, SUSD1, TCN1, PCBD1, SLAMF7, ARTN, SLC39A5, TNFRSF11B, CLEC4D, SELL, FGFR4, RILPL2, SUMF1, AHCY, TIMD4, TBCA, CD40LG, DNPH1, DCTPP1, TRAF2, CELA3A, ECHS1, GAS6, MTPN, SPART, FGA, REG1B, NRGN, MANF, ADH1B, ST6GAL1, TWF2, TIMP1, TYRP1, GGH, NADK, BMP10, PRSS8, VEGFA, MARCO, CD2, CFH, PCDH17, SLC51B, PLA2G2A, LIPF, NT5C3A, EIF2S2, ACP5, PTH1R, ITGB6, CD276, NIT1, TNNI3, SERPINF1, PSMG4, PRDX5, CHEK2, MAPK9, ABCA2, HK2, RIPK4, MMUT, FCRL2, CRTAC1, UHRF2, PYDC1, AKAP12, WASF1, FGL1, SPRED2, APOC1, GCLM, TCTN3, SPRY2, ADGRF5, WAS, FABP3, SNX9, CCL15, THBD, CTSZ, IFNGR1, NDUFA5, SEMA7A, MEPE, CDH1, SRPX, ACY1, NFYA, ITGB1BP2, PRSS2, SDK2, GOT1, LTBR
